Paper: PMC10154314
Source: Rummagene, which extracts columns of genes from supplementary tables. Genes are given as human symbols even where the study used another organism, and not in the table's order.

Column: 41598_2023_33993_MOESM4_ESM.xls-Sampling_Meta_data-Table_1_1_Parameters_of_sampling_sites_analyzed_in_this_study_These_are_the_metadata_that_was_summarized_before_sampling
Caption: In this study, 3**1**  Supplementary Table 1
Genes (20): KRT77, KRT5, KRT71, KRT24, KRT37, KRT40, KRT34, KRT10, KRT9, KRT25, KRT15, KRT27, KRT36, KRT23, KRT7, KRT16, KRT38, KRT26, KRT39, KRT18
